Paper: PMC10793533
Gene lists read by software from the paper's tables and supplementary files (Rummagene). Names were converted to human gene symbols, whatever the organism studied; row order is not kept.

Column: nihpp-2023.12.28.23300612v1.nxml-Table_2-Gene
Genes (11): APOE, DUSP10, ELOVL1, KIF13A, MAPT, MOBP, SLCO1A2, SP1, STX6, TNXB, TRIM24

Column: nihpp-2023.12.28.23300612v1.nxml-Table_5-Gene
Genes (6): CYP2A13, IGH, KANSL1, MAPT, PCMT1, SMCP

Column: nihpp-2023.12.28.23300612v1.nxml-Table_6-Gene
Genes (8): ARL17B, KANSL1, LINC02210-CRHR1, MAP3K14, MAPT, NSF, WNT3, WNT9B

Column: media-2.xlsx-Table_S1-Unnamed_11; media-2.xlsx-Table_S1-Unnamed_12
Genes (69): ABCC4, ACOT7, AMHR2, APOC1, APOE, ARHGAP22, ARHGAP27, ARHGAP32, ARL17B, BCAM, CCDC88B, CFAP299, CFL2, CRYL1, DHTKD1, EIF1AD, ELOVL1, FAR2, FCHO1, FMNL1, FMNL2, GCM1, GOLM2, GTF2I, HEATR5A, KANSL1, KIAA1549L, KIF13A, LDLRAD4, LHX3, LINC02210-CRHR1, LRRC37A2, MAP3K14, MAPKAP1, MAPT, MOBP, MR1, NADK2, NECTIN2, NIPBL, NMT1, NRG1, NSF, OSBPL6, PDGFD, PDILT, PIK3C2A, PLEKHM1, POC1A, PRKAG2, PRR13, RAB44, SEMA3A, SLC35F5, SLCO1A2, SLCO1B1, SLK, SP1, SP7, STOML3, STX6, TBC1D1, TNXB, TOMM40, VTI1A, WNT3, ZMYM4, ZNF536, ZNF675

Column: media-2.xlsx-Table_S4-Unnamed_11; media-2.xlsx-Table_S4-Unnamed_12
Genes (61): ACOT7, AMHR2, APOC1, APOE, ARHGAP22, ARHGAP27, ARHGAP32, ARL17B, BCAM, CCDC88B, CFAP299, CFL2, CRYL1, DHTKD1, EIF1AD, ELOVL1, FAR2, FCHO1, FMNL1, FMNL2, GCM1, GOLM2, GTF2I, HEATR5A, KANSL1, KIAA1549L, KIF13A, LDLRAD4, LHX3, LINC02210-CRHR1, LRRC37A2, MAP3K14, MAPKAP1, MAPT, MOBP, MR1, NADK2, NECTIN2, NIPBL, NMT1, NSF, OSBPL6, PDGFD, PDILT, PLEKHM1, POC1A, PRR13, RAB44, SLC35F5, SLCO1A2, SLCO1B1, SP1, SP7, STOML3, STX6, TNXB, TOMM40, VTI1A, WNT3, ZMYM4, ZNF536

Column: media-2.xlsx-Table_S6-Unnamed_4; media-2.xlsx-Table_S6-Unnamed_5
Genes (107): AAK1, ABR, AMPH, ANK2, ANKS1B, AP2B1, AP3B2, ARL15, ATL1, ATP2B1, ATP6V1B2, ATP6V1C1, ATP6V1D, ATP6V1G2, ATP6V1H, AVL9, BCAS3, C2CD2L, CALB1, CAMK2A, CAMK4, CAP2, CASKIN1, CCK, CHGB, CHL1, CRIP2, CRYM, CTTN, DGKB, DNM1, DNM1L, DPYSL4, EEA1, EHD3, ERO1A, FAM81A, FARSA, FARSB, FBXO41, GDA, GDAP1, GDAP1L1, GPRIN1, GRM3, HGS, IDH2, KIAA0513, KRAS, LGALSL, LINGO1, MAP2, MAP6, MYH10, MYO5A, NECAB2, NPTXR, NRXN3, NT5DC3, NUMBL, OXR1, PAK1, PCDH1, PDXP, PGAM5, PGM2L1, PI4KA, PLCB1, PPM1H, PPP1R1B, PRKCB, PRKCE, PSD3, RAB2A, RAB3D, RAPGEF2, RAPGEF4, RHOB, ROCK2, ROGDI, RPH3A, SCAMP5, SCG2, SCG3, SFXN3, SH3GL2, SH3GL3, SH3GLB2, SHC3, SLC25A22, SLC2A3, SLC30A3, SLC8A2, SNX4, SPTBN2, STK32C, STX12, STXBP5, SV2A, SV2B, SYNGR1, SYNGR3, TAGLN3, TLN2, TPRG1L, TWF2, WDR37
